Paper: PMC12240862 (part 1 of 5)
Source: Rummagene, which extracts columns of genes from supplementary tables. Genes are given as human symbols even where the study used another organism, and not in the table's order.

Column: 41380_2025_2932_MOESM2_ESM.xlsx-Table_S5-Unnamed_14
Genes (92): ADCY2, AFAP1, ANO10, ARFGEF2, ASCC3, ASIC2, ASXL3, BAD, BPTF, BSN, C1orf53, CACNA1C, CACNA2D3, CDH18, CDH9, CELF4, CHSY1, CIMIP7, CIRSR, CPNE8, CSTPP1, DCC, DIAPH3, DLST, DRD2, DYRK1A, ELAVL4, ESR1, EYS, FADS2, FAM120A, FOXP2, FURIN, GABRA1, GIGYF2, GRIA1, IGSF9B, IHO1, IL21, IP6K1, IQCF2, IQCF3, KCNH7, KIF15, KIF2A, KIF5A, KLC1, KLHDC8B, KPNA2, L3MBTL2, LRFN5, MAD1L1, MAML3, MDGA1, MEGF11, METTL9, MRPL33, NOL4L, OTX2, PALM, PAX5, PCLO, PGPEP1, PHF2, PLCL2, PPP2R3A, PRKN, PTCH1, QSER1, RAB27B, RMDN3, RNF123, ROBO2, SALL1, SDK1, SFMBT1, SFXN2, SORCS3, SOX5, SPAG16, TANK, TBC1D21, TCF4, TENM2, TMEM258, TPM3, USP3, WDPCP, WIPF3, ZCCHC7, ZDHHC5, ZMYND8

Column: 41380_2025_2932_MOESM2_ESM.xlsx-Table_S6-Unnamed_14
Genes (73): ADCY2, ANO10, ASIC2, ASXL3, BAD, BLTP1, BPTF, BSN, C1orf53, CACNA2D3, CDH9, CELF4, CHSY1, CIMIP7, CIRSR, CPNE8, CSTPP1, DCC, DIAPH3, DLST, DRD2, ESR1, EYS, FADS2, FAM120A, FSTL5, FURIN, GABRA1, GIGYF2, GRIA1, IGSF9B, IP6K1, IQCF3, KIF15, KLHDC8B, KPNA2, LRFN5, MAD1L1, MAML3, MDGA1, MED15, MEGF11, MRPL33, NOL4L, OTX2, PALM, PAX5, PHF2, PLCL2, PPP2R3A, PRKN, PTCH1, QSER1, RAB27B, RELN, RMDN3, RNF123, ROBO2, SALL1, SCAI, SDK1, SORCS3, SOX5, SPAG16, TANK, TCF4, TMEM258, TOPAZ1, TPM3, TRAIP, ZCCHC7, ZDHHC5, ZMYND8

Column: 41380_2025_2932_MOESM2_ESM.xlsx-Table_S7-Unnamed_11
Genes (73): ADCY2, AFAP1, ANO10, ARFGEF2, ASIC2, ASXL3, BAD, BPTF, BSN, C1orf53, CACNA1C, CACNA2D3, CDH18, CDH9, CELF4, CHSY1, CIRSR, CPNE8, CSTPP1, DCC, DIAPH3, DLST, DRD2, DYRK1A, ELAVL4, ESR1, EYS, FOXP2, FURIN, GABRA1, GIGYF2, GRIA1, IGSF9B, IQCF3, KIF15, KIF5A, KLC1, LRFN5, MAD1L1, MAML3, MDGA1, MEGF11, METTL9, MRPL33, NOL4L, OTX2, PALM, PCLO, PGPEP1, PHF2, PLCL2, PPP2R3A, PRKN, PTCH1, QSER1, RAB27B, ROBO2, SALL1, SDK1, SFMBT1, SFXN2, SORCS3, SOX5, SPAG16, TANK, TBC1D21, TCF4, TENM2, TPM3, USP3, WDPCP, WIPF3, ZMYND8

Column: 41380_2025_2932_MOESM2_ESM.xlsx-Table_S8-Unnamed_11
Genes (59): ADCY2, ANO10, ASIC2, ASXL3, BAD, BLTP1, BPTF, BSN, C1orf53, CACNA2D3, CDH9, CELF4, CHSY1, CIRSR, CPNE8, CSTPP1, DCC, DIAPH3, DLST, DRD2, ESR1, EYS, FSTL5, FURIN, GABRA1, GIGYF2, GRIA1, IGSF9B, IQCF3, LRFN5, MAD1L1, MAML3, MDGA1, MED15, MEGF11, MRPL33, NOL4L, OTX2, PALM, PHF2, PLCL2, PPP2R3A, PRKN, PTCH1, QSER1, RAB27B, RELN, RMDN3, ROBO2, SALL1, SCAI, SDK1, SORCS3, SOX5, SPAG16, TANK, TCF4, TPM3, ZMYND8

Column: 41380_2025_2932_MOESM2_ESM.xlsx-Table_S10-Unnamed_14
Genes (354): ACTN2, ACTN4, ADAM15, ADAMTS6, ADRA1A, AFAP1, AGAP3, AGBL4, AKT3, ALDH1A2, ALG10B, AMPD3, ANKRD11, AP1B1, APBB2, APOC1, APOLD1, ARFGEF2, ARHGAP22, ARHGAP33, ARHGAP35, ARHGEF11, ARHGEF3, ARL17B, ASAP1, ASCC3, BAIAP2L2, BCAN, BCAS1, BCAT1, BCL11A, BCL2, BCO1, BICD1, BIN3, BLTP1, BPTF, BRSK2, BSN, C16orf95, C1orf53, CACNB2, CAMTA1, CAVIN3, CCDC149, CCDC157, CCDC91, CCN4, CCSER1, CDON, CELF1, CELF4, CELSR3, CENPW, CFAP100, CGREF1, CHD7, CHMP7, CHN2, CLHC1, CNPY1, CNTN2, COL2A1, COX6B1, CPED1, CPNE7, CPSF6, CPVL, CR1L, CRB1, CREBBP, CRHR1, CRY1, CSNK1G3, CTNNBL1, CUX1, CXXC5, DAB1, DACT1, DCDC1, DEPTOR, DIXDC1, DLG2, DLST, DMXL1, DNAH2, DOCK9, DPYSL2, DRG1, DSTYK, DUSP26, DUSP8, DYNAP, DYNLL2, EBF1, EEF1AKMT2, EFCAB5, EFNA5, EFTUD2, EGFR, EHHADH, EIF4G3, ELOVL6, EML1, EML6, ENO4, EPB41L4A, EPHA3, EPHB1, ERC1, ESPL1, EVI5, FAF1, FANCA, FANCC, FBL, FEM1B, FGFRL1, FHL5, FIP1L1, FMNL2, FOXO1, FOXO3, FRAT1, FRMD4B, FYN, GAL3ST1, GAN, GAP43, GCC1, GFAP, GIPC1, GJC1, GMNC, GNA12, GNA13, GPC5, GPM6A, GPR156, GRIP1, HAUS8, HBEGF, HDAC9, HERC1, HEY2, HFM1, HGF, HYAL1, ICA1L, IDNK, IGF1R, IGSF9B, IL22, INAFM1, INO80, IPO11, ITGB5, JAG1, JAK1, KCNH7, KCNS1, KDM2B, KDM3B, KDM4A, KIAA1614, KIF26A, KIF6, KLF7, KLHL11, KLHL24, KPNA2, LAMC1, LAMC3, LATS1, LCMT2, LIMK2, LMF1, LOXL2, LPAR1, LTBP1, MAD1L1, MAP2K4, MAPT, MAST2, MAST4, MCF2L, MDGA1, MGMT, MINDY2, MKLN1, MLLT10, MOBP, MRPL48, MSL2, MYBPC2, MYT1, NAA11, NANP, NAV2, NBEA, NBEAL1, NCAM1, NCKAP5, NCOA7, NEDD4, NELL2, NEO1, NF2, NFAT5, NHSL1, NMNAT2, NMT1, NPAS3, NPRL3, NPS, NRDC, NRG2, NSRP1, NTN1, NUAK1, NUP43, OSM, P3H2, PAPPA2, PARPBP, PCDH20, PDE6G, PDE8A, PDGFA, PGPEP1, PHF21A, PHLPP1, PICK1, PKDCC, PKHD1, PLD1, PLEC, PLEKHG1, POLR2F, POLR3B, POLR3K, PPCDC, PRDM16, PRDM5, PRDM6, PRDM7, PROSER3, PROX2, PSMD13, PTCH1, PTGR3, PTPN1, PTPRF, PTPRK, QNG1, QSER1, RANBP3, RAPH1, RASIP1, RBMS1, RELN, RFC5, RHOD, RMI1, RNF123, ROBO2, ROBO3, RPH3A, RPS12, RRAS2, SACS, SCAMP1, SCAMP5, SCARB1, SCFD2, SCN11A, SEMA3A, SEMA3D, SEMA6D, SGIP1, SGTB, SH3PXD2A, SH3PXD2B, SH3RF3, SHROOM3, SHTN1, SIK3, SLC13A3, SLC16A8, SLC27A1, SLC27A6, SLC38A3, SLC39A8, SLC6A4, SLC8A1, SLMAP, SMARCAL1, SNX13, SOX5, SOX8, SPATS2L, SPIRE2, SPMIP2, SPRY2, SPTBN1, SSBP4, STN1, STOX1, STPG2, STRBP, STRN, STRN3, STX8, SUFU, SUMF1, SUPT3H, SYN3, TANGO2, TBC1D9B, TCF25, THSD7B, TIE1, TLN1, TM4SF20, TMCC3, TMEM131, TMEM151A, TMEM179, TMEM258, TPM3, TRAPPC13, TTC21A, TULP4, UBAC2, UPK1A, USP3, USP4, VANGL2, VMP1, VTA1, WDFY3, WDPCP, WNT3, WNT7A, WWP2, YDJC, YLPM1, ZBTB26, ZBTB32, ZFHX4, ZFYVE26, ZHX2, ZNF276, ZNF608

Column: 41380_2025_2932_MOESM2_ESM.xlsx-Table_S11-Unnamed_14
Genes (292): ACSL6, ADAM12, ADAM15, ADAMTS6, AFAP1, AGAP1, AKAP6, AKAP8, AKT3, ALDH1A2, AMPD3, ANK3, ANKRD11, ANTXR1, AOC1, APOC1, APOLD1, ARB2A, ARHGAP22, ARHGEF2, ARHGEF28, ARL17B, ARMC9, ARVCF, ASAP1, ASIC1, ASTN2, ATP5MC2, ATXN7, AXIN2, BARD1, BCAN, BIN3, BOD1, BPTF, BTBD9, C16orf95, C1orf198, CACNB2, CASKIN2, CBLN1, CCDC149, CCDC157, CCDC6, CCDC88C, CCDC91, CCSER2, CD46, CD82, CDK6, CELSR1, CNNM2, COL4A1, COL4A2, COLEC10, CR1L, CTNNAL1, CYRIA, DAAM2, DEPDC5, DEPTOR, DIXDC1, DMGDH, DMWD, DNAJC13, DOC2A, DOCK5, DPYSL5, DRG1, DUSP10, DUSP8, DYNAP, DYNLL2, EFEMP1, EFTUD2, EGFR, EML1, EML3, ENPP6, EPAS1, EPB41L4A, EPHA3, EPN2, ESR1, ETS1, EVL, FABP6, FAM124B, FAM181B, FAM76B, FARP1, FBXL18, FBXL7, FBXW2, FES, FHL5, FIP1L1, FNDC3B, FOXL1, FOXO1, FUT2, FYN, GAL3ST1, GFAP, GINM1, GJC1, GMNC, GNA12, HBEGF, HDAC9, HGF, HIC2, HIVEP3, HOPX, HSPA4, ICA1L, IL17RE, INAFM1, INO80E, IRAG1, IRF2BP2, ISYNA1, ITGB5, JAG1, JAK1, JMY, KANSL1, KCNK2, KCNQ5, KDM2B, KIAA1614, KIF18B, KIF6, KLF3, KLHL24, KPNA2, KRTAP5-3, LAMC1, LATS1, LIMK2, LMF1, LPAR1, LRCH1, LRIG1, MAP2K2, MAP2K4, MAP3K1, MAPT, MEIS2, MKLN1, MLLT10, MPPED2, MSL2, MTIF2, NBEAL1, NCAM1, NCKAP5, NCOA1, NECTIN2, NF1, NMT1, NRAP, NRDC, NSF, NSRP1, NUAK1, NUDC, NUFIP2, OSM, OTOF, PARPBP, PDE1C, PDE3A, PDGFA, PGM1, PHF11, PHLDB1, PHLPP1, PICK1, PID1, PILRA, PISD, PKLR, PLEC, PLEKHA1, PLEKHG1, PLPP3, PLSCR5, PNKD, POLR3K, POT1, PPCDC, PPWD1, PRDM5, PRDM7, PRKAG2, PROX2, PSMD13, PTCH1, PTK2B, PTPRF, QNG1, QPCT, RAB11FIP4, RAD23B, RADIL, RAMP1, RANBP3, RAPH1, RAPSN, RAVER2, RELN, RFC5, RMI1, RNF212, ROR1, RREB1, RSPO3, SAV1, SCAMP5, SCFD2, SCGB1D1, SGTB, SH3GL2, SH3PXD2A, SH3PXD2B, SIPA1L2, SIRAL2, SKAP1, SLC13A3, SLC16A8, SLC35B3, SLC39A1, SLC39A8, SMAD3, SMARCAL1, SMARCC1, SMG6, SNX31, SP100, SPATS2L, SPIRE2, SSR2, STAG1, STK24, STN1, STRN, SUFU, SUMF1, SUPT3H, SYN3, TAF2, TBC1D16, TBC1D9B, TCF4, THOC5, THRAP3, TIE1, TLE4, TMEM131, TMEM132B, TMEM258, TMEM267, TNFRSF11A, TNFRSF11B, TOMM40, TOX, TPM3, TRAPPC13, TRIM47, TRIM65, TRPM3, TTBK1, UBAP2L, UBE2L3, UXS1, VANGL2, VMP1, VTA1, WBP2, WDPCP, WDR1, WNT3, WNT5B, WNT7A, XRCC4, XRCC6, YLPM1, ZBTB16, ZBTB7A, ZDHHC5, ZMAT5

Column: 41380_2025_2932_MOESM2_ESM.xlsx-Table_S12-Unnamed_11
Genes (280): ACTN2, ACTN4, ADAM15, ADRA1A, AFAP1, AGAP3, AGBL4, AKT3, ALDH1A2, ALG10B, AMPD3, AP1B1, APBB2, APOC1, APOLD1, ARFGEF2, ARHGAP22, ARHGAP35, ARHGEF11, ARHGEF3, ASAP1, ASCC3, BCAN, BCAS1, BCAT1, BCL11A, BCL2, BCO1, BICD1, BIN3, BLTP1, BPTF, BSN, C1orf53, CACNB2, CAMTA1, CAVIN3, CCDC149, CCDC91, CCN4, CCSER1, CDON, CELF4, CENPW, CFAP100, CGREF1, CHMP7, CHN2, CLHC1, CNPY1, COL2A1, CPED1, CPSF6, CREBBP, CSNK1G3, CTNNBL1, CUX1, CXXC5, DAB1, DACT1, DCDC1, DEPTOR, DIXDC1, DLG2, DMXL1, DNAH2, DOCK9, DPYSL2, DSTYK, DUSP26, DUSP8, DYNAP, DYNLL2, EBF1, EEF1AKMT2, EFNA5, EFTUD2, EHHADH, EIF4G3, ELOVL6, EML1, EML6, ENO4, EPB41L4A, EPHA3, EPHB1, ERC1, EVI5, FAF1, FANCC, FBL, FEM1B, FGFRL1, FHL5, FMNL2, FOXO1, FOXO3, FRMD4B, FYN, GAL3ST1, GAN, GAP43, GCC1, GIPC1, GMNC, GPC5, GPM6A, GPR156, GRIP1, HAUS8, HBEGF, HDAC9, HERC1, HEY2, HGF, IDNK, IGF1R, IGSF9B, IL22, INAFM1, INO80, IPO11, ITGB5, JAG1, JAK1, KCNH7, KCNS1, KDM2B, KDM3B, KIAA1614, KIF26A, KIF6, KLF7, KLHL11, KLHL24, LAMC1, LAMC3, LATS1, LCMT2, LMF1, LOXL2, LPAR1, LTBP1, MAD1L1, MAP2K4, MAST2, MAST4, MCF2L, MDGA1, MGMT, MINDY2, MKLN1, MLLT10, MRPL48, MSL2, MYBPC2, MYT1, NAA11, NANP, NAV2, NBEA, NBEAL1, NCKAP5, NEDD4, NELL2, NEO1, NF2, NFAT5, NHSL1, NMNAT2, NPAS3, NPS, NRDC, NRG2, NTN1, NUAK1, P3H2, PAPPA2, PARPBP, PCDH20, PDE6G, PDE8A, PDGFA, PGPEP1, PHF21A, PHLPP1, PICK1, PKDCC, PKHD1, PLD1, PLEC, PLEKHG1, POLR3B, POLR3K, PPCDC, PRDM16, PRDM5, PRDM6, PSMD13, PTCH1, PTGR3, PTPN1, PTPRK, QNG1, QSER1, RANBP3, RASIP1, RBMS1, RELN, RFC5, RHOD, ROBO2, ROBO3, RPH3A, RPS12, RRAS2, SACS, SCAMP1, SCARB1, SCFD2, SEMA3A, SEMA6D, SGIP1, SH3PXD2A, SH3PXD2B, SH3RF3, SHROOM3, SIK3, SLC13A3, SLC27A1, SLC27A6, SLC39A8, SLC6A4, SLC8A1, SLMAP, SMARCAL1, SNX13, SOX5, SPATS2L, SPIRE2, SPMIP2, SPRY2, SPTBN1, SSBP4, STOX1, STRN, STRN3, SUFU, SUMF1, SUPT3H, SYN3, TANGO2, TBC1D9B, THSD7B, TIE1, TLN1, TMCC3, TMEM131, TMEM151A, TMEM179, TMEM258, TPM3, TRAPPC13, TTC21A, TULP4, UBAC2, VANGL2, VMP1, VTA1, WDFY3, WDPCP, WNT3, WNT7A, YDJC, YLPM1, ZBTB26, ZFHX4, ZFYVE26, ZHX2, ZNF608

Column: 41380_2025_2932_MOESM2_ESM.xlsx-Table_S13-Unnamed_11
Genes (220): ACSL6, ADAM12, ADAM15, AFAP1, AGAP1, AKAP6, AKAP8, AKT3, ALDH1A2, AMPD3, ANK3, ANTXR1, AOC1, APOLD1, ARHGAP22, ARHGEF28, ARMC9, ARVCF, ASAP1, AXIN2, BARD1, BCAN, BIN3, BOD1, BPTF, BTBD9, C16orf95, CACNB2, CASKIN2, CBLN1, CCDC149, CCDC6, CCDC88C, CCDC91, CCSER2, CD82, CDK6, CELSR1, COL4A1, CR1L, CTNNAL1, CYRIA, DAAM2, DEPTOR, DIXDC1, DMWD, DNAJC13, DOCK5, DPYSL5, DUSP10, DUSP8, DYNAP, DYNLL2, EFEMP1, EML1, EML3, ENPP6, EPAS1, EPB41L4A, EPHA3, EPN2, ESR1, ETS1, EVL, FABP6, FAM124B, FAM181B, FAM76B, FBXL18, FBXL7, FBXW2, FES, FHL5, FIP1L1, FNDC3B, FOXL1, FOXO1, FUT2, FYN, GMNC, HBEGF, HDAC9, HGF, HIC2, HIVEP3, HOPX, HSPA4, ICA1L, IL17RE, INAFM1, INO80E, ISYNA1, ITGB5, JAG1, JAK1, KCNK2, KCNQ5, KDM2B, KIAA1614, KIF6, KLF3, KLHL24, LAMC1, LATS1, LMF1, LPAR1, LRCH1, LRIG1, MAP2K4, MAP3K1, MEIS2, MKLN1, MLLT10, MPPED2, MSL2, MTIF2, NCAM1, NCKAP5, NCOA1, NRAP, NRDC, NSRP1, NUAK1, NUDC, NUFIP2, OSM, OTOF, PARPBP, PDE1C, PDE3A, PGM1, PHLDB1, PHLPP1, PID1, PILRA, PLEC, PLEKHA1, PLEKHG1, PLPP3, PLSCR5, PNKD, POT1, PRDM5, PRKAG2, PSMD13, PTK2B, PTPRF, QNG1, QPCT, RAB11FIP4, RAD23B, RADIL, RAMP1, RAPSN, RELN, RFC5, RNF212, ROR1, RREB1, RSPO3, SAV1, SCAMP5, SCFD2, SCGB1D1, SH3GL2, SH3PXD2A, SH3PXD2B, SIPA1L2, SIRAL2, SKAP1, SLC13A3, SLC16A8, SLC35B3, SLC39A1, SLC39A8, SMAD3, SMARCAL1, SMARCC1, SMG6, SNX31, SP100, SPATS2L, SPIRE2, STK24, STRN, SUMF1, SUPT3H, SYN3, TBC1D16, TBC1D9B, TCF4, THOC5, THRAP3, TIE1, TLE4, TMEM131, TMEM132B, TMEM267, TNFRSF11A, TNFRSF11B, TOX, TRAPPC13, TRPM3, TTBK1, UBE2L3, UXS1, VANGL2, VMP1, VTA1, WBP2, WDPCP, WDR1, WNT5B, WNT7A, XRCC6, YLPM1, ZBTB16, ZBTB7A, ZDHHC5, ZMAT5

Column: 41380_2025_2932_MOESM2_ESM.xlsx-Table_S14-Unnamed_14
Genes (64): ALG10B, ARIH2, ARL3, ARL4C, ASXL3, BLTP1, BPTF, CACNA1C, CELF4, CSE1L, CTNND1, DDB2, DENND1B, DLST, DOCK3, DPYSL5, DYRK1A, EFCAB13, EIF3M, ELAVL4, EML1, FADS2, FAM120AOS, GALNT2, GRIA1, IGSF9B, IL21, KIF2A, KIF5A, KLF7, KLHDC8B, KPNA2, MAD1L1, MDGA1, NCAM1, NEGR1, NOL4L, NRDC, PAX5, PGPEP1, PPP2R3A, PRDM5, PROX2, PTCH1, RAB27B, RBM6, ROBO2, SEMA3F, SHISA9, SLC25A12, SOX5, SPRY2, SSH3, SUFU, TCF4, TMEM258, TNRC6B, TRAIP, USP19, USP4, WDPCP, WNT3, YLPM1, ZCCHC7

Column: 41380_2025_2932_MOESM2_ESM.xlsx-Table_S15-Unnamed_14
Genes (35): BPTF, CBLN1, CCDC34, CHSY1, DCC, DIAPH1, DLST, DPYSL5, EML1, FADS2, FES, FURIN, GRIA1, KLF7, L3MBTL2, LBR, MED15, MYBPC3, NEGR1, NFKBIZ, NPAS3, NUDT1, PPP2R3A, QSER1, RAB27B, RAD23B, RBM6, RELN, SP9, TMEM258, USP4, WDPCP, WNT3, YLPM1, ZDHHC5

Column: 41380_2025_2932_MOESM2_ESM.xlsx-Table_S18-Unnamed_13
Genes (47): ALG10B, ARL3, ARL4C, ASXL3, BLTP1, BPTF, CACNA1C, CELF4, CSE1L, CTNND1, DDB2, DENND1B, DLST, DPYSL5, DYRK1A, EFCAB13, EIF3M, ELAVL4, EML1, GALNT2, GRIA1, IGSF9B, KIF2A, KIF5A, KLF7, KLHDC8B, MAD1L1, MDGA1, NCAM1, NEGR1, NOL4L, NRDC, PAX5, PGPEP1, PPP2R3A, PRDM5, PTCH1, RAB27B, ROBO2, SHISA9, SLC25A12, SOX5, SPRY2, SSH3, TNRC6B, WDPCP, WNT3

Column: 41380_2025_2932_MOESM2_ESM.xlsx-Table_S19-Unnamed_13
Genes (28): BPTF, CBLN1, CCDC34, CHSY1, DCC, DIAPH1, DPYSL5, EML1, FES, GRIA1, KLF7, L3MBTL2, LBR, MED15, MYBPC3, NEGR1, NFKBIZ, NPAS3, NUDT1, PPP2R3A, QSER1, RAB27B, RAD23B, RELN, SP9, WDPCP, WNT3, ZDHHC5

Column: 41380_2025_2932_MOESM2_ESM.xlsx-Table_S22-Unnamed_6
Genes (98): ABHD1, ACP2, AGBL5, AMT, APEH, AREL1, ARHGAP27, ATF7, ATP5MC2, BPTF, BSN, C17orf58, CALCOCO1, CAMKV, CBLN1, CCDC34, CDHR4, CGREF1, CHADL, CHSY1, CIRSR, CLP1, CRHR1, CTNND1, DAG1, DCC, DDB2, DIAPH1, DLST, DNAH14, DPYSL5, DYNAP, EMILIN1, EML1, EP300, FADS2, FCF1, FES, FURIN, GPX1, GRIA1, HDAC3, IP6K1, KANSL1, KHK, KIF2A, KLF7, KPNA2, L3MBTL2, LBR, LTBP2, MAD1L1, MADD, MAPRE3, MAPT, MED15, MED19, MON1A, MSL2, MST1, MST1R, MYBPC3, NEGR1, NFKBIZ, NICN1, NPAS3, NR1H3, NUDT1, NXPE3, OST4, PCCB, PLEKHM1, PPP2R3A, PROX2, QSER1, RAB27B, RAD23B, RANGAP1, RBM5, RBM6, RELN, RHOA, RNF123, RPS6KL1, SEMA3F, SP9, STAG1, TCTA, TMEM214, TMEM258, TRAIP, UBA7, USP4, WDPCP, WNT3, YLPM1, ZC3H7B, ZDHHC5

Column: 41380_2025_2932_MOESM2_ESM.xlsx-Table_S23-Supplementary_Table_23_Genes_mapped_to_candidate_SNPs_shared_between_depression_and_fractional_anisotropy_FA
Genes (419): AAAS, ABCB10, ABCD4, ABHD1, ACP2, ACTR1A, ACYP1, ADSL, AGBL4, AGBL5, ALG10B, AMIGO3, AMT, ANKK1, APEH, APLNR, AREL1, ARFGEF2, ARHGAP27, ARHGAP9, ARIH2, ARL17A, ARL17B, ARL3, ARL4C, ARL4D, AS3MT, ASCC3, ASXL3, ATF7, ATF7-NPFF, ATP23, ATP5MC2, ATP5MJ, ATP5MK, ATRAID, ATRIP, BAG5, BCAT1, BCO2, BEND5, BLTP1, BORCS7, BPTF, BSN, BTF3L4, C10orf95, C17orf58, C1QTNF4, C3orf62, CACNA1C, CACNA1I, CACNA2D2, CAD, CALCOCO1, CALHM1, CALHM2, CAMKV, CAMP, CBX5, CCDC121, CCDC51, CCDC71, CCDC73, CCS, CCSAP, CDC25A, CDKN2C, CELSR3, CENPA, CFAP299, CGREF1, CHAF1B, CIMIP7, CKAP5, CKB, CLDN25, CLP1, CNNM2, CNOT12, CNTF, COA7, COA8, COMMD7, COXFA4L2, CPNE8, CPSF7, CPT2, CRB1, CREB1, CRHR1, CSE1L, CSKMT, CSTPP1, CTNND1, CUEDC2, CYB561D2, CYBRD1, CYP17A1, CZIB, DAG1, DAGLA, DALRD3, DBF4B, DCC, DDB2, DDX27, DEGS2, DENND1B, DEPDC1B, DIMT1, DLST, DNAAF19, DNAJC5G, DPYSL5, DRC1, DRD2, DTX4, DUSP7, DYNC1I2, DYRK1A, EEF1AKMT3, EEF1B2, EEF1G, EFCAB13, EFNA5, EFTUD2, EIF2B2, EIF2B4, EIF3M, ELAVL4, ELOVL3, EMILIN1, EML1, ERCC6L2, ESPL1, ETNK1, FADS1, FADS2, FADS3, FAF1, FAM111A, FAM120A, FAM120AOS, FAM180B, FAM187A, FANCC, FASTKD2, FBXL15, FCF1, FEN1, FMNL1, FNDC4, FZD2, GALNT2, GBF1, GCA, GCKR, GLYATL1, GLYATL2, GLYCTK, GMPPB, GNAI2, GNAT1, GNL3, GPN1, GPR62, GPR84, GPX1, GTF3C2, HABP4, HAT1, HEMK1, HEXIM2, HIGD1B, HNRNPA1, HOXC4, HPS6, HYAL1, HYAL2, HYAL3, IFI35, IFT172, IGSF9B, IHO1, IL20RB, IMPDH2, INA, INHBE, INKA1, IP6K1, IP6K2, IPO11, ISCA2, ITIH1, ITIH3, ITIH4, KANSL1, KBTBD4, KCNH7, KHK, KIF2A, KIF3B, KLC1, KLF7, KLHDC8B, KPNA2, KPNB1, KTI12, KY, LAMB2, LBHD1, LDB1, LPXN, LRP4, LRRC37A, LRRC37A2, LRRC37A3, LSMEM2, LTBP2, MAD1L1, MADD, MAGOH, MAN2A1, MAP3K12, MAPRE3, MAPT, MARK3, MDH1B, MED19, MLH3, MON1A, MPV17, MRM2, MRPL33, MSH6, MSL2, MST1, MST1R, MTA2, MUSTN1, MYL4, MYRF, NAA11, NAA80, NBR1, NCAM1, NCKIPSD, NCOA3, NDUFAF3, NDUFS1, NEK4, NEK9, NICN1, NINJ1, NME6, NMT1, NOL4L, NPC2, NPEPPS, NPFF, NPRL2, NR1H3, NRBP1, NRDC, NSF, NT5C2, NT5DC2, NUDT1, NUP160, OR5AK2, OSBPL9, OST4, OTX1, P4HTM, PATL1, PAX5, PCCB, PCGF6, PDCD11, PDZD7, PFDN5, PFKFB4, PGBD5, PGF, PITX3, PLEKHM1, PLXNB1, POLI, PPM1M, PPP1CB, PPP1R21, PPP2R3A, PPRC1, PRDM5, PREB, PREX1, PRKAR2A, PSEN1, PSMG1, PTCH1, PTPN23, PTPRJ, QARS1, QRICH1, QSER1, RAB27B, RAPSN, RASSF1, RBM5, RBM6, RFT1, RHOA, RND2, RNF114, RNF123, RPEL1, RPS6KL1, SCGB1D4, SELENOH, SEMA3F, SERPING1, SFMBT1, SFXN2, SFXN3, SHISA5, SHISA9, SLC25A12, SLC26A6, SLC30A3, SLC35F6, SLC35G2, SLC39A13, SLC4A1AP, SLC5A6, SLC61A1, SLC68A1, SMUG1, SNX17, SP1, SP7, SPATA32, SPI1, SPPL2C, STAG1, STAT6, STAU1, STH, STIMATE, STIMATE-MUSTN1, SUFU, SULF2, TAF5L, TARBP2, TBKBP1, TCTA, TDRD9, TIMM10, TM9SF4, TMA7, TMED10, TMEM106A, TMEM115, TMEM184A, TMEM214, TMEM258, TMPRSS5, TMX2, TNRC6B, TRAIP, TREX1, TRIM54, TRIM8, TRMT61A, TRMT61B, TSFM, TTC12, TUSC2, TXNDC12, TXNL1, UBA7, UBE2V1, UBXN1, UQCC3, UQCC5, UQCRC1, URB2, USP19, USP4, VAT1, VPS26C, VRTN, WBP1L, WDPCP, WDR43, WDR6, WDR7, WDR82, WNT3, WT1, XRCC3, YY1, ZBTB16, ZBTB5, ZC2HC1C, ZCCHC7, ZDBF2, ZDHHC5, ZFP91, ZFYVE21, ZMYND10, ZMYND8, ZNF236, ZNF385C, ZNF512, ZNF589, ZNFX1, ZSWIM6, ZYG11B

Column: 41380_2025_2932_MOESM2_ESM.xlsx-Table_S23-Unnamed_1
Genes (415): AAAS, ABCB10, ABCD4, ABHD1, ACP2, ACTR1A, ACYP1, ADSL, AGBL4, AGBL5, ALG10B, AMIGO3, AMT, ANKK1, APEH, APLNR, AREL1, ARFGEF2, ARHGAP27, ARHGAP9, ARIH2, ARL17A, ARL17B, ARL3, ARL4C, ARL4D, AS3MT, ASCC3, ASXL3, ATF7, ATP23, ATP5MC2, ATP5MJ, ATP5MK, ATRAID, ATRIP, BAG5, BCAT1, BCO2, BEND5, BLTP1, BORCS7, BPTF, BSN, BTF3L4, C10orf95, C17orf58, C1QTNF4, C3orf62, CACNA1C, CACNA1I, CACNA2D2, CAD, CALCOCO1, CALHM1, CALHM2, CAMKV, CAMP, CBX5, CCDC121, CCDC51, CCDC71, CCDC73, CCS, CCSAP, CDC25A, CDKN2C, CELSR3, CENPA, CFAP299, CGREF1, CHAF1B, CIMIP7, CKAP5, CKB, CLDN25, CLP1, CNNM2, CNOT12, CNTF, COA7, COA8, COMMD7, COXFA4L2, CPNE8, CPSF7, CPT2, CRB1, CREB1, CRHR1, CSE1L, CSKMT, CSTPP1, CTNND1, CUEDC2, CYB561D2, CYBRD1, CYP17A1, CZIB, DAG1, DAGLA, DALRD3, DBF4B, DCC, DDB2, DDX27, DEGS2, DENND1B, DEPDC1B, DIMT1, DLST, DNAAF19, DNAJC5G, DPYSL5, DRC1, DRD2, DTX4, DUSP7, DYNC1I2, DYRK1A, EEF1AKMT3, EEF1B2, EEF1G, EFCAB13, EFNA5, EFTUD2, EIF2B2, EIF2B4, EIF3M, ELAVL4, ELOVL3, EMILIN1, EML1, ERCC6L2, ESPL1, ETNK1, FADS1, FADS2, FADS3, FAF1, FAM111A, FAM120A, FAM120AOS, FAM180B, FAM187A, FANCC, FASTKD2, FBXL15, FCF1, FEN1, FMNL1, FNDC4, FZD2, GALNT2, GBF1, GCA, GCKR, GLYATL1, GLYATL2, GLYCTK, GMPPB, GNAI2, GNAT1, GNL3, GPN1, GPR62, GPR84, GPX1, GTF3C2, HABP4, HAT1, HEMK1, HEXIM2, HIGD1B, HNRNPA1, HOXC4, HPS6, HYAL1, HYAL2, HYAL3, IFI35, IFT172, IGSF9B, IHO1, IL20RB, IMPDH2, INA, INHBE, INKA1, IP6K1, IP6K2, IPO11, ISCA2, ITIH1, ITIH3, ITIH4, KANSL1, KBTBD4, KCNH7, KHK, KIF2A, KIF3B, KLC1, KLF7, KLHDC8B, KPNA2, KPNB1, KTI12, KY, LAMB2, LDB1, LPXN, LRP4, LRRC37A, LRRC37A2, LRRC37A3, LSMEM2, LTBP2, MAD1L1, MADD, MAGOH, MAN2A1, MAP3K12, MAPRE3, MAPT, MARK3, MDH1B, MED19, MLH3, MON1A, MPV17, MRM2, MRPL33, MSH6, MSL2, MST1, MST1R, MTA2, MUSTN1, MYL4, MYRF, NAA11, NBR1, NCAM1, NCKIPSD, NCOA3, NDUFAF3, NDUFS1, NEK4, NEK9, NICN1, NINJ1, NME6, NMT1, NOL4L, NPC2, NPEPPS, NPFF, NPRL2, NR1H3, NRBP1, NRDC, NSF, NT5C2, NT5DC2, NUDT1, NUP160, OR5AK2, OSBPL9, OST4, OTX1, P4HTM, PATL1, PAX5, PCCB, PCGF6, PDCD11, PDZD7, PFDN5, PFKFB4, PGBD5, PGF, PITX3, PLEKHM1, PLXNB1, POLI, PPM1M, PPP1CB, PPP1R21, PPP2R3A, PPRC1, PRDM5, PREB, PREX1, PRKAR2A, PSEN1, PSMG1, PTCH1, PTPN23, PTPRJ, QRICH1, QSER1, RAB27B, RAPSN, RASSF1, RBM5, RBM6, RFT1, RHOA, RND2, RNF114, RNF123, RPEL1, RPS6KL1, SCGB1D4, SELENOH, SEMA3F, SERPING1, SFMBT1, SFXN2, SFXN3, SHISA5, SHISA9, SLC25A12, SLC26A6, SLC30A3, SLC35F6, SLC35G2, SLC39A13, SLC4A1AP, SLC5A6, SLC61A1, SLC68A1, SMUG1, SNX17, SP1, SP7, SPATA32, SPI1, SPPL2C, STAG1, STAT6, STAU1, STH, STIMATE, STIMATE-MUSTN1, SUFU, SULF2, TAF5L, TARBP2, TBKBP1, TCTA, TDRD9, TIMM10, TM9SF4, TMA7, TMED10, TMEM106A, TMEM115, TMEM184A, TMEM214, TMEM258, TMPRSS5, TMX2, TNRC6B, TRAIP, TREX1, TRIM54, TRIM8, TRMT61A, TRMT61B, TSFM, TTC12, TUSC2, TXNDC12, TXNL1, UBA7, UBE2V1, UBXN1, UQCC3, UQCC5, UQCRC1, URB2, USP19, USP4, VAT1, VPS26C, VRTN, WBP1L, WDPCP, WDR43, WDR6, WDR7, WDR82, WNT3, WT1, XRCC3, YY1, ZBTB16, ZBTB5, ZC2HC1C, ZCCHC7, ZDBF2, ZDHHC5, ZFP91, ZFYVE21, ZMYND10, ZMYND8, ZNF236, ZNF385C, ZNF512, ZNF589, ZNFX1, ZSWIM6, ZYG11B

Column: 41380_2025_2932_MOESM2_ESM.xlsx-Table_S25-Supplementary_Table_25_Genes_mapped_to_candidate_SNPs_shared_between_depression_and_mean_diffusivity_MD
Genes (289): AAAS, ABCD4, ABHD1, ACO2, ACP2, ACYP1, ADAMTS17, AGBL2, AGBL5, ALDH1A3, AMIGO3, AMT, APEH, APLNR, APOBEC3C, ARAP3, AREL1, ARHGAP27, ARIH2, ARL17A, ARL17B, ASB7, ATF7, ATF7-NPFF, ATP5MC2, ATRAID, ATRIP, BPTF, BSN, C17orf58, C1QTNF4, C3orf62, CAD, CALCOCO1, CAMKV, CBX5, CCDC134, CCDC188, CCDC51, CCDC71, CDCA7, CENPA, CEP97, CGREF1, CHST12, CHSY1, CIMIP7, CIRSR, CKAP5, CLP1, CNOT12, CNTF, CREB1, CRHR1, CSDC2, CSKMT, CSTPP1, CTNND1, CYB561D2, CYP2D6, DAG1, DAGLA, DALRD3, DBF4B, DCC, DDB2, DEGS2, DEPDC1B, DESI1, DIMT1, DLST, DNAAF19, DNAJC5G, DPYSL5, DRC1, DTX4, EEF1B2, EEF1G, EFCAB13, EFTUD2, EIF2B2, EIF2B4, EMILIN1, EML1, EP300, ESPL1, FADS1, FADS2, FADS3, FAM111A, FAM180B, FAM187A, FASTKD2, FCF1, FCHSD1, FEN1, FES, FMNL1, FZD2, GLYATL1, GLYATL2, GMPPB, GNAI2, GNAT1, GPR84, GPX1, GRIA1, GTF3C2, HDAC3, HEXIM2, HIGD1B, HNRNPA1, HOXC4, HYAL2, HYAL3, IFT172, IL20RB, IMPG2, INKA1, IP6K1, IP6K2, IPO11, ISCA2, KANSL1, KBTBD4, KHK, KLF7, KLHDC8B, KLHL22, KPNA2, KY, L3MBTL2, LAMB2, LBHD1, LEFTY1, LINS1, LPXN, LRP4, LRRC37A, LRRC37A2, LRRC37A3, LRRK1, LTBP2, LZTR1, MADD, MAP3K12, MAPRE3, MAPT, MCHR1, MDH1B, MED15, MED19, MEI1, MLH3, MON1A, MPV17, MRM2, MSL2, MST1, MST1R, MTA2, MTCH2, MYRF, NAA80, NAGA, NCKIPSD, NDUFAF3, NDUFS1, NEGR1, NEK9, NICN1, NMT1, NPAS3, NPC2, NPFF, NPRL2, NR1H3, NRBP1, NSF, NUDT1, NUP160, NXPE3, OLA1, OR5AK2, OST4, OTX1, P4HTM, PATL1, PCCB, PCDHGA1, PCDHGA2, PCDHGC4, PCDHGC5, PFDN5, PGF, PHF5A, PLEKHM1, PLXNB1, PMM1, POLI, POLR3H, PPP2R3A, PREB, PRKAR2A, PSEN1, PTPRJ, PYCR2, QARS1, QRICH1, QSER1, QTMAN, RAD23B, RANGAP1, RAPSN, RASSF1, RBM5, RBM6, RBX1, RELL2, RHOA, RNF123, RPS6KL1, SCGB1D4, SDE2, SELENOH, SELENOS, SEMA3F, SERPING1, SGSM3, SLC25A17, SLC25A2, SLC26A6, SLC30A3, SLC35F6, SLC35G2, SLC39A13, SLC43A1, SLC4A1AP, SLC5A6, SLC61A1, SMUG1, SNRPA1, SNU13, SNX17, SP1, SP7, SP9, SPATA32, SPI1, SPPL2C, STAG1, STH, TAF7, TARBP2, TCTA, TEF, TIMM10, TM2D3, TMA7, TMED10, TMEM115, TMEM184A, TMEM214, TMEM258, TMX2, TNFRSF13C, TOB2, TRAIP, TRIM54, TUSC2, UBA7, UBXN1, UQCC3, USP19, VRTN, WBP2NL, WDPCP, WDR6, WNT3, XPNPEP3, XRCC6, YY1, ZC2HC1C, ZC3H7B, ZDBF2, ZDHHC5, ZFP91, ZMYND10, ZSWIM6

Column: 41380_2025_2932_MOESM2_ESM.xlsx-Table_S25-Unnamed_1
Genes (284): AAAS, ABCD4, ABHD1, ACO2, ACP2, ACYP1, ADAMTS17, AGBL2, AGBL5, ALDH1A3, AMIGO3, AMT, APEH, APLNR, APOBEC3C, ARAP3, AREL1, ARHGAP27, ARIH2, ARL17A, ARL17B, ASB7, ATF7, ATP5MC2, ATRAID, ATRIP, BPTF, BSN, C17orf58, C1QTNF4, C3orf62, CAD, CALCOCO1, CAMKV, CBX5, CCDC134, CCDC51, CCDC71, CDCA7, CENPA, CEP97, CGREF1, CHST12, CHSY1, CIMIP7, CIRSR, CKAP5, CLP1, CNOT12, CNTF, CREB1, CRHR1, CSDC2, CSKMT, CSTPP1, CTNND1, CYB561D2, CYP2D6, DAG1, DAGLA, DALRD3, DBF4B, DCC, DDB2, DEGS2, DEPDC1B, DESI1, DIMT1, DLST, DNAAF19, DNAJC5G, DPYSL5, DRC1, DTX4, EEF1B2, EEF1G, EFCAB13, EFTUD2, EIF2B2, EIF2B4, EMILIN1, EML1, EP300, ESPL1, FADS1, FADS2, FADS3, FAM111A, FAM180B, FAM187A, FASTKD2, FCF1, FCHSD1, FEN1, FES, FMNL1, FZD2, GLYATL1, GLYATL2, GMPPB, GNAI2, GNAT1, GPR84, GPX1, GRIA1, GTF3C2, HDAC3, HEXIM2, HIGD1B, HNRNPA1, HOXC4, HYAL2, HYAL3, IFT172, IL20RB, IMPG2, INKA1, IP6K1, IP6K2, IPO11, ISCA2, KANSL1, KBTBD4, KHK, KLF7, KLHDC8B, KLHL22, KPNA2, KY, L3MBTL2, LAMB2, LEFTY1, LINS1, LPXN, LRP4, LRRC37A, LRRC37A2, LRRC37A3, LRRK1, LTBP2, LZTR1, MADD, MAP3K12, MAPRE3, MAPT, MCHR1, MDH1B, MED15, MED19, MEI1, MLH3, MON1A, MPV17, MRM2, MSL2, MST1, MST1R, MTA2, MTCH2, MYRF, NAGA, NCKIPSD, NDUFAF3, NDUFS1, NEGR1, NEK9, NICN1, NMT1, NPAS3, NPC2, NPFF, NPRL2, NR1H3, NRBP1, NSF, NUDT1, NUP160, NXPE3, OLA1, OR5AK2, OST4, OTX1, P4HTM, PATL1, PCCB, PCDHGA1, PCDHGA2, PCDHGC4, PCDHGC5, PFDN5, PGF, PHF5A, PLEKHM1, PLXNB1, PMM1, POLI, POLR3H, PPP2R3A, PREB, PRKAR2A, PSEN1, PTPRJ, PYCR2, QRICH1, QSER1, QTMAN, RAD23B, RANGAP1, RAPSN, RASSF1, RBM5, RBM6, RBX1, RELL2, RHOA, RNF123, RPS6KL1, SCGB1D4, SDE2, SELENOH, SELENOS, SEMA3F, SERPING1, SGSM3, SLC25A17, SLC25A2, SLC26A6, SLC30A3, SLC35F6, SLC35G2, SLC39A13, SLC43A1, SLC4A1AP, SLC5A6, SLC61A1, SMUG1, SNRPA1, SNU13, SNX17, SP1, SP7, SP9, SPATA32, SPI1, SPPL2C, STAG1, STH, TAF7, TARBP2, TCTA, TEF, TIMM10, TM2D3, TMA7, TMED10, TMEM115, TMEM184A, TMEM214, TMEM258, TMX2, TNFRSF13C, TOB2, TRAIP, TRIM54, TUSC2, UBA7, UBXN1, UQCC3, USP19, VRTN, WBP2NL, WDPCP, WDR6, WNT3, XPNPEP3, XRCC6, YY1, ZC2HC1C, ZC3H7B, ZDBF2, ZDHHC5, ZFP91, ZMYND10, ZSWIM6
